Paper: PMC5411710
Source: Rummagene, which extracts columns of genes from supplementary tables. Genes are given as human symbols even where the study used another organism, and not in the table's order.

Column: supp_31.7.702_Supplemental_Table_S1.xlsx-Sheet1-Standard_Name
Caption: Supplemental Material
Genes (46): TXNL4A DHX38 SNU13 LSM5 NTSR2 AAR2 TMEM171 SF3A2 SF3B3 CWC15 YJU2 LSM3 PRPF19 CDC40 LSM2 ECM2 SNIP1 SNRPD2 SNRPD1 CWC27 BUD13 LSM6 PLRG1 DHX8 LSM8 SYF2 SF3A3 CD2BP2 LSM7 DHX15 MSL1 SF3A1 PRPF31 CWC22 XAB2 SPP2 BUD31 PRPF18 SLU7 SNRNP200 PRPF3 SNRPD3 ISY1 CWC25 CDC5L LSM4
